Paper: PMC8017017 (part 2 of 2)
Gene lists read by software from the paper's tables and supplementary files (Rummagene). Names were converted to human gene symbols, whatever the organism studied; row order is not kept.

Column: 41467_2021_21917_MOESM4_ESM.xlsx-Supplementary_Data_16-Ensembl_id
Caption: is involved in higher-order cognitive functions that have likely undergone marked changes in human evolution**1**  Supplementary Data 1-19
Genes (2131): STARD13, MRPS9, PIP5K1B, ZSCAN23, SH2D4A, SEMA3A, TBX3, RGS12, ATP6V0D2, TCAIM, CTCFL, CD53, UBIAD1, SELENOI, CLDN11, ZIC1, PARD6G, CLEC1B, MINAR2, SNTG2, TRMT10B, ATP8B1, USH2A, SPAM1, CRACD, FBXO30, SLC6A2, MAL, FLI1, VTCN1, GHR, PIWIL2, CRISP1, HJV, CNTLN, SGPP2, ACSBG1, LMCD1, NRSN2, TAF3, IL36R, BTLA, DNAH5, TTC29, LRRC9, RNF38, PDE3A, CDC20B, PLBD1, CARD8, CEP44, KAZN, SLC9A4, C5orf34, TRDN, LAMC3, SOX5, ELF1, SGMS1, HLA-F, ESR1, LRCH1, ILDR2, ABCC1, PKIB, GFRA1, NTS, NHLH2, ATRNL1, PLD5, PLSCR4, GDPD4, HSPBAP1, TRAPPC3L, COL4A3, SNTB1, SLCO2B1, RNF217, CDH18, ADAT1, MORN1, ANP32B, KPNA3, LOC400499, RBMS3, ILDR1, IQCM, BTC, IRX1, ARHGAP31, EPB41L2, TES, JHY, CHD7, EGFLAM, UMODL1, MRPL48, SVIP, SYCP1, ZIC5, SLC13A1, KCNJ16, PRDM5, CUX2, ERCC4, NXPE2, HSF2BP, SLC7A7, NKD2, GRAMD2A, BANK1, C1orf105, RNF182, GAD2, PTPRD, EIF2B5, RXFP1, CCDC148, RCVRN, EEF1AKMT1, AP1S3, SPATA6, IL10RA, DPP4, GPR149, SEC22A, PLA2G7, PON2, PCDH9, OTOF, ZMYM1, STARD9, EEPD1, NRG1, INTS7, CCDC122, ANO1, FRMD3, RAB27B, COL25A1, IGSF11, PXDC1, INPP4B, EDEM2, RBL1, GRM8, EFCAB5, UNC13C, TGFB1, SUN5, DDX43, CASP1, DARS1, ADAM2, KIAA1958, MEI1, GGACT, BACH1, LRRC3B, DAZL, PSMA1, PHTF2, DOCK2, GALNT6, CSPG4, TTLL2, WHRN, EPS8, IWS1, SLC35G1, ITGAV, STAC, RNF185, CRPPA, SLC38A6, CDH13, CYP3A43, LRRK1, ULK4, LSAMP, GCNT3, IFT88, TYMS, TSHZ2, KIF6, MMD2, SLC24A1, TMEM143, AHRR, FREM3, HK2, DERA, TENM2, LRRC1, DMRT1, KCNH8, AKR1D1, PZP, PLIN2, ZNF267, ABCA12, CNIH3, ITK, KCNS3, SLC39A11, LUZP2, ESRRG, PAX7, ALPK3, PLCL1, IRF8, LTBR, OBI1, CYP4X1, MDGA1, PRKG1, OTOGL, ACMSD, TOX2, ARL15, FANCC, TMTC1, TOP6BL, ALOXE3, THADA, ASCC1, CPA6, OAS2, LAMP5, TTLL1, IGF2R, CLEC2D, PARVB, OXTR, GAL, RIN3, FHOD3, EDIL3, MYLK4, OAS3, EVC2, ADAMTS6, PPFIBP2, RHOBTB3, BMP2K, CASP8, ZNF556, NXN, SLC28A1, CEP128, PTPRT, FASTKD3, SP100, PLA1A, SYK, ZNF827, TIPIN, GALNTL6, ELMO2, RELN, LIPI, LAMA3, CNTN6, EPHA5, MTHFD2, CD46, MAP2K5, ZBTB20, MYBPC1, KCNK13, FOXB1, PPHLN1, GNGT1, CDH20, ACSF2, PNLIP, GATA3, ZFHX4, PCDH15, MSI2, INTS12, HBG2, LRGUK, CDKN2B, DENND1B, OPRK1, PSMB9, PLCE1, NSRP1, SLC1A3, RFFL, BRCA2, SGCZ, GATA4, DDAH1, ANO7, FRK, AKR1B10, TGFA, PARD3, GLP2R, GREB1L, PPARG, CPE, ZRANB3, PPP6R3, EXD1, C10orf90, IRF4, WDR93, ACADL, AFP, ENTHD1, IGF2BP1, DCDC2, PHKB, EMP2, DCTD, ADGRL2, THSD4, USP3, BLTP1, RANBP17, SLIT2, ZEB1, SH3PXD2A, DNAI7, PRR5L, NDUFA12, GANC, MOBP, LRCH3, MBNL2, PRKAA1, AOPEP, ASIC2, RPA2, FAM91A1, REC114, WDPCP, CFAP77, DSCAML1, SLCO1C1, PHGDH, SLK, LDLRAD4, PLA2G12B, IL1R2, MALRD1, SYCP2, IYD, FANK1, WDR88, TMED3, ANKUB1, SDHAF3, FGGY, DGKB, SLC35F4, HIVEP3, CRIM1, SH2D1B, CFAP91, CALCR, CSF1R, GASK1A, RHAG, RNF180, SPIDR, CDH6, ARMC3, MTUS1, ZFHX3, ANKRD55, SLC14A2, LRIT3, PDE8A, SH2D2A, CEP70, TMEM51, RAB37, TNFRSF10A, BMP1, CEP164, NEK7, CELSR1, ARHGAP29, RIPOR3, VILL, ANLN, PHLDB2, SLCO3A1, LGALS9, SERTAD2, SLC5A1, RCBTB1, KLF12, MORC1, PLA2G4D, EFEMP1, CCT6B, TUSC3, KLRD1, ALCAM, XXYLT1, TSPAN2, CIMIP2C, CIMIP4, ACSM1, CCDC63, SDC2, VSX2, DHFR, SPRTN, NTRK1, PHLPP1, NEXN, MIPOL1, MEGF10, RCOR1, BCKDHB, SGCD, TARS3, SPOPL, PLD1, VRK2, CTNNA3, PARD3B, PTPRZ1, PRMT8, SASH1, ARFGEF3, MYOF, KCTD8, HSDL2, GATAD2A, HAP1, AEBP2, CXCL13, C12orf60, WRN, FGF12, MYH11, NEBL, ZNF33A, ABTB3, SERGEF, EEF2K, TNFAIP3, IRAG1, CHRNA5, SYNPR, NR6A1, WIPF3, RND3, PIGK, SLC35D2, PCMTD2, SLC38A4, AFAP1, THSD7B, ARG1, ANKRD7, CLIP4, SSR1, SULT1E1, MKI67, C1orf87, ZWILCH, COL12A1, RSPO3, FGF2, DCLK2, MORN2, AK9, NSG1, COQ7, DCDC2C, IKZF2, AK7, IFI44, LARS2, CLXN, LDHC, C8orf88, ITPRID1, ACTA2, CHST8, CHRNB4, CMTM7, PALD1, GMDS, C4orf33, RELL1, ATP6V1C2, ZNF619, TAF2, PDILT, ALDOB, ZDHHC19, IGFBP2, SPTLC3, VWA3B, NMT2, CD163, TMEM171, SDS, TOPAZ1, IRAK3, TGM3, PLCB4, VDR, GPHN, FARP1, KLHL1, CCDC102B, VMO1, WSCD1, USP54, PHF10, PTP4A1, NET1, NPHP1, RAG1, KCNAB1, CHRNA9, CD58, APLF, ARIH1, CHP1, RAPGEF1, NRAP, TMEM260, RAI14, C1QTNF6, YAE1, KCNJ15, WDR27, EMP1, ATP13A5, TMPRSS7, TPRG1, MAP2K1, PARN, EMC3, RBM47, NEK1, RERGL, OAF, DOCK8, TLCD3A, ATG7, SVEP1, DDX4, PIK3AP1, LRMDA, TRIQK, FAF2, LAPTM5, BBS9, PDLIM5, ACSL6, CYP19A1, GPLD1, C8A, ERC1, ASB15, FANCD2, PDGFRA, RIPK4, WDR70, NEDD1, TLL2, PRCP, TMEM217, MCTP1, SMTNL2, HCK, QRSL1, CAPN14, MEI4, TNIK, JRKL, PAX3, EML6, CREB5, LGR4, UBE2D2, STX8, SCML4, NUBPL, AGXT2, CDH17, ZFP64, ACKR2, ASTN2, MAGI2, PRKCQ, ARHGEF3, C3orf70, BFSP1, RAD18, DENND2B, PAQR5, ANGPT1, TMEM64, PNLDC1, PRMT7, KIF14, TGFBR1, COMMD10, NOSTRIN, MRE11, SHC4, NUGGC, FCHSD2, DNAH10, UACA, COLEC10, NT5DC2, XDH, GML, DHRS9, TPK1, ITGA6, GRM7, EREG, MEIOB, CNGA3, PCCA, PAK2, GPR137C, SLC47A1, EFCAB12, BTBD16, ITGAM, RNGTT, GPATCH2, ARHGAP15, SLC7A2, FBXO8, FLT1, IMMP2L, IFT74, PI4K2B, RUNX2, NFATC3, CLDN10, ARHGAP27, KRT75, CLYBL, COL28A1, CTBS, M1AP, PDCL, MAPDA, TLL1, ANO4, DDX50, RMDN2, ARHGEF26, CLCA1, CHKA, CPT1A, SLC15A2, SYT9, PKHD1, MARCHF8, WFDC3, ADAMTS20, PRICKLE2, DLC1, CCDC62, PEX14, COL9A1, SLIT3, TET1, DIAPH3, PTGER3, LRP1B, SPAG17, E2F7, CRTAC1, LEP, TAF4B, GCK, ADTRP, TRPM3, ST8SIA1, CNGB3, FER1L6, DCP1B, NOD1, KIAA1328, TEAD4, SNCAIP, ACAP2, NHSL1, CLIC5, DOCK5, ANTXR1, SH3GL3, MPP4, SHB, KIRREL3, TRPV6, FKTN, TTC28, LIN7A, ITGA3, NFYA, DPY19L4, ADARB2, F5, LRIG1, ANO5, FNDC3B, LIPJ, ALOX5AP, PTPRC, PLSCR5, SHCBP1L, SLC26A7, CCDC8, THSD7A, ITSN2, GMNC, HABP2, TJP2, CCDC152, RIT2, SP140, CMSS1, OGN, CFAP251, CFAP161, IGSF21, SLC2A2, SPTLC2, CPQ, DAPP1, ADAMTSL1, ALOX5, RNF6, NCKAP5, NPSR1, LMO7, PSMA5, LIN54, SRGAP1, SHROOM3, CDH1, FAM163A, PLXDC2, NT5DC1, AKAP19, SLC49A3, SNX5, ZNF165, MCPH1, KL, AQP9, DAB1, DIP2C, ACOT12, PRELID2, SNX31, PRKCB, TFCP2L1, TBC1D5, PIGN, PDLIM3, EPB41, KCNAB3, DMGDH, KIAA2012, RARS2, C6orf52, SMC2, SPTSSB, HMBOX1, SGCE, CALCB, FA2H, SEMA6D, DKK2, ZNF18, SPATA17, A1CF, FPR1, SI, EIF3E, PKDCC, GPC6, FAHD1, RNF122, LYPD6, LTBP2, C14orf39, SAMD5, NDUFAF6, ITGA1, GARIN1A, STK33, SLC19A3, CD5L, SDR42E2, TRIM38, LCA5L, CKAP4, CRADD, RREB1, ACVR1C, SLC22A3, MDFIC2, FBXL7, HPSE2, WDR37, TREML1, GCM1, PCYT1A, FOXL1, LRRC36, DNAH11, ACVRL1, PGR, MRPS22, MARCHF11, CCDC27, PLCH1, RBMS1, RBPMS, SYCP2L, SAXO1, FLVCR2, TMEM74, CLUL1, DYM, CYP4F11, MRC2, CDK5RAP2, DSC3, HPGD, TYR, CIT, ST14, CATSPERE, ARID5A, SPINK5, RASSF2, CCNJL, OCLN, RFTN1, CCR1, ADAM33, SUGCT, ABCB4, BMP2, DNAH7, ZNF438, ADCY10, EXO1, PLPP2, FBP1, ITGA2, EPM2A, TNFRSF19, APCDD1L, CFAP57, UQCC2, C2CD2, TGDS, CASP9, KIAA1217, CCDC171, SLC46A3, CYP2B6, FAM114A2, STIM1, NFATC2, JUP, MGAT4C, SBF2, FAM110B, PHLDA1, GRK4, WWTR1, ZNF638, TBX21, ANKRD44, CNTN4, FXN, FAXDC2, CCDC191, ANKRD29, BBX, VCAN, SELE, CDH22, TLCD3B, HS3ST3A1, MTHFD2L, SH3BGRL2, PAX5, MROH2B, PREX2, RGS20, LRRIQ3, SLC26A5, USP6NL, ESM1, LYN, MCM10, GYPA, PLCG2, MIS18BP1, APAF1, STAB2, CNDP1, CFAP97, STAG3, NFIA, CCSER1, WDR72, CD22, NINJ2, STK32B, CD163L1, CYP4V2, KHNYN, SLC5A9, ADAMTS17, TOR1AIP1, CAPN13, ALDH1A2, KDM4C, TBPL2, UPP2, TAF1B, SEC31B, ANXA5, PCOLCE2, ADGRV1, PTPRK, LHFPL3, CDC42EP3, ADAMTS16, GALNT14, TSNARE1, FAM227B, CACHD1, SLFN5, SLC10A7, BBOX1, BMP6, RPL39L, CIMAP2, SLC29A1, KIF13A, SLC27A6, SLFN11, C8orf74, PCSK5, ACSM2A, DDX60, SALL4, ALDH1A1, TOX, HNMT, DAB2, RFC3, UTRN, EBPL, ZBED5, LACTB2, SFR1, MRPL33, MYO1E, SLC7A13, CNTN5, CARD11, SIRPB2, ERICH3, L1TD1, TMTC4, TFPI, ALPK1, PRSS55, ARHGEF10, TGFB1I1, ABCA13, LIPC, LPIN3, SLC16A12, ACAN, LMX1A, VWF, MCF2L2, PRTG, RNF152, RORA, ADK, GRHL2, INSC, DISP1, UST, BMP5, DZANK1, DEPDC1B, AGBL4, TNNI3K, APBB1IP, TXNDC11, SNX13, NOS1, EPAS1, RTP5, PRR27, HAVCR1, PWWP2A, GARIN2, SLC12A1, RNF214, ANK1, MIOS, ATE1, EPHA3, KYNU, GABRG1, CCDC192, NBEAL1, METTL13, CLIC4, LATS2, CFAP58, TULP4, MROH9, DPYD, FGD3, TBC1D2, MLLT3, CPNE4, NME7, LIMK2, DYNC2H1, NUCLEOLIN, PRKACB, SMAP2, PUS10, SPMAP2L, BCL2L11, PHACTR2, ESRP1, KCNE3, A2M, PRR11, NPFFR1, FYB2, WWOX, SH3TC2, CGAS, SMIM3, CENPF, CNMD, TPO, MYO3B, ZGRF1, CES2, TEAD1, SLC12A8, SEMA3F, ARHGAP42, CYP24A1, LTBP1, PALLD, CYP7B1, PIK3C2G, TMEM45A, SLC25A20, SP110, SYT2, ABCB11, WDR59, OLFML2A, SCD, ADAMTS12, ADORA1, HSF5, NMU, TRHR, PLIN1, AGBL3, BLTP3B, NEDD4, CEMIP2, COL3A1, SLC16A1, SLX4IP, C11orf58, CADPS2, E2F2, CYP8B1, BCAT1, FAT4, CNBD2, VWA5B1, FBXO39, HELZ2, WT1, PAH, CLGN, KANK1, METTL25, NRG4, FMO1, RUNX1, PDE9A, LAPTM4B, TBC1D1, LEPR, MINDY3, HNF4G, FAM107B, APPL1, PARPBP, ZNF846, B3GNT5, DCC, TRIM55, RNLS, AVPR1A, NABP1, CPSF3, PTGS1, CDC25A, CCDC83, STPG1, PIK3C2A, BARHL2, CLDN14, FBN1, MDH1B, TRPC6, LZTFL1, C1orf50, SEMA3C, SYNE2, SLC2A9, SLC39A12, RIPOR2, CATSPERG, NXPH2, CPLX2, IL18RAP, MEIS1, KLHL27, HCRTR2, CHST9, AOAH, DOK5, SCUBE1, C1S, DPP10, TMC2, GPSM2, MGAT5, NPR3, PEBP4, TDRD5, TRPV4, ROR2, ESR2, TRPM6, ARHGEF39, ASB1, LAMA2, RGS22, TEX14, SMYD1, CGNL1, LHFPL2, CFAP95, CPS1, HMCN1, WWC2, HAPLN1, TFPI2, TENM4, IQCH, CDH12, STYX, EPS15, LRRTM4, TDRD9, SH3RF1, TRIM69, SYT10, ASPH, ICAM2, VWA7, CAST, BMPR1B, SENP7, IGF2BP2, TDRD1, OCA2, PADI4, ALDH7A1, ZNF555, FGF10, CYP2C8, NSMCE2, SULF1, ZPLD1, TM2D1, ZNF518A, SERPINI2, MELK, ZHX2, DGKG, GLYATL1, ATOSA, LAPTM4A, WDR41, FGA, EHHADH, MAML3, SLC47A2, FKBP5, TBC1D16, CYP2C9, SEM1, CROCC2, MYT1, EYA1, ENTREP2, PCSK2, TFDP2, SLC9B2, FREM2, GLO1, TRMT9B, AREL1, LHFPL6, IGSF3, PI15, CNOT10, FOCAD, ARHGAP24, NEGR1, PDHX, MOXD1, CCDC34, RPGRIP1, SAMSN1, ZFP36L2, ATP10B, TRIM5, TRPA1, RASSF8, CAV2, IL6ST, CEP83, RPS6KA5, NPAS3, GNA14, TFAP2D, GRK5, ERICH1, SEMA3E, PANX1, CDON, FER1L5, RIMS1, GALM, ROBO1, FSHR, RPF2, P3H2, RELB, NDST4, NEK11, FAM24B, BDH2, VGLL3, SPP1, NFE2L3, FMOD, RALGPS1, SLC4A8, IZUMO2, TMEM132D, PID1, CFAP70, GARRE1, MTPAP, SH2D4B, LEPROTL1, SPOCK3, SLC4A4, TGFBR3, CTSS, TIAM2, KYAT3, RAD51B, FERMT1, HHAT, DNAJB13, CEP63, LCT, SLC25A21, LRRCC1, PLA2G4E, TBC1D22A, C1QB, TCF7L1, EIF5A2, PHF21B, DUS2, ABCB5, CORIN, FBXW8, SPAG1, CKMT2, FSTL5, CMTM8, ADCY8, OSTM1, ZDHHC13, ROR1, VEGFC, CLTCL1, TET2, LEF1, FBXW11, PDE10A, GCNT1, ITGA8, UPK1A, NOS1AP, MARCHF3, EVA1A, SLC9C2, COL14A1, LRFN5, CASS4, EVI5, ZNF311, STK39, C6, CAMK1G, TEKT5, SORBS3, PGM5, PIF1, MSRB3, PACSIN2, PACRG, ZNRF2, DDIAS, IL15, CAPS2, ELOVL7, PRKCA, ZNF423, GAS2, SMAD6, DDX31, GSTCD, FCRL6, PLAG1, CYTIP, VAV2, STK4, CCR3, FIRRM, CLEC1A, C1QTNF2, ART1, SCN7A, ARSB, DRC7, BTBD9, EYA2, ADGRD1, WDFY4, VAT1L, DPYS, MACROD2, TLR3, C12orf42, TECRL, KIF15, TMEM209, PAM, TMEM117, AQP7, KIF26B, MMP2, ALDH1L1, ELMO1, TBC1D32, PLPPR1, BTG2, CCDC18, CTNNA2, LIN28B, B3GAT2, ELF5, MGAT4D, GLRA3, TMEM233, NAALADL2, CHRNA6, PPCDC, CYP39A1, CDKAL1, KRT9, TNS1, DNAH17, EPYC, HFM1, SDK1, TULP3, PLA2G2F, COL19A1, DGKD, DIS3L2, CRYM, PAPPA2, PARP11, CCBE1, FARS2, STPG2, TSEN2, KLHL14, CX3CR1, PRKN, ANXA3, SERINC2, TNNI1, SLC12A3, CAV3, CLDN16, RGS17, POMC, TFEC, EBF1, CERKL, NEIL2, MAGI3, DDR2, CTSK, CACNB2, TRIM21, SAMD3, ALK, ENPP2, PTH2R, RASGRP3, IL16, RUFY4, SLC15A1, FOXP2, CIROZ, DDC, LRP6, SPACA3, LAIR1, EEFSEC, TMEM182, SLC9C1, TCERG1L, A1BG, MAML2, CYP27A1, TFAP2C, AKAP13, RAB27A, LRRIQ1, ZCCHC4, CCDC90B, PAWR, NLGN1, NCBP2, BCL2L14, C5, BTD, ABCD2, LRRC74A, WIF1, TSPEAR, DNAI3, LARP1, FER, DHRS7, CCNG2, FIGLA, HPN, FHIT, IL31RA, ZNF804A, MYO1H, KLK3, ZNF442, LMNTD1, SLC35F1, SPMIP4, GJB6, SEL1L2, RBPJ, CDR2, FAM194C, TXNRD1, WDR7, GALNT7, CHEK2, PLCXD3, OLFM3, PIK3R5, ST6GALNAC2, SOX6, VEPH1, SLFN12L, GRIP1, LPP, RPTOR, DPPA2, CDH4, TRPV2, ADGB, EYS, RNF135, NTNG1, EBNA1BP2, MOSMO, TMPRSS4, MYBL2, DYTN, NUP210L, TENT5A, CD86, NEK6, LRIG2, GLB1L2, DNAH9, PLEKHA7, NCBP3, LRRC4C, LGSN, VAV3, NPRL3, ACSS1, PDLIM1, GLI3, CD109, NEB, PLCL2, ACACB, TSPAN19, TMT1A, MSR1, YAP1, SSPN, PTPRG, GRID2, TOP1MT, IQCF3, SLC8A1, GLDN, CD300A, MYO5B, AQP8, LYPD6B, MREG, FHIP1A, CENPQ, MYRFL, FAM167A, GRIK4, CCDC178, KCNIP4, ADAMTS18, ARHGEF33, TAFA4, GC, OTOG, PDE1C, ATP11A, CNBD1, PRKD1, MAL2, UBXN2A, ATP8B4, MPZL1, ITPR2, NEK5, TSPAN12, BRIP1, ZBBX, NARS2, PDSS2, KCNMB1, MYO1B, CIB4, ZNF473, PLEKHM3, RBM20, SERPINB9, ANO6, PGLYRP2, SLCO5A1, CEMIP, NKAIN3, CTNNA1, CPB2, GCLC, GYG1, DDX59, TAOK3, SLC8B1, TNFRSF10C, DYRK4, PPP1R1C, GDNF, ANKRD6, VWC2L, ZSWIM5, TK2, PATJ, FOXA3, TEC, OSBPL9, MECOM, PDE1A, WEE1, MDGA2, KLHL32, PHF11, CECR2, ATG4C, SLC45A4, VWC2, ZNF20, KAT2B, TASP1, HYCC1, RSRC1, METTL4, DRAM1, BRD8, PRMT3, NBEA, PRKCH, RBBP8, RGS3, KATNIP, LMNA, RFX6, OCIAD2, NKD1, TTLL6, CYB5R2, IFIT1, MARK4, CYP4F2, BNC2, PCNA, SLC35F3, ABCD4, SMAD9, DLEC1, STK32A, VNN2, SHQ1, GLRX, PTGR3, KCNC4, C9, TPH1, CREG1, CCDC81, GDPD5, NLRC5, PLEKHG1, TNFRSF11B, TAGAP, CENPK, SLC3A1, TUBD1, TTR, RETSAT, SH3RF3, CLSTN2, KLK15, IQGAP2, ST3GAL3, HAS2, TSPAN8, PALS1, RXRG, FHDC1, SLC1A2, STARD6, OPN4, MERTK, MS4A8, SCN11A, KCNMB2, NELL1, SLCO6A1, APOLD1, AMN, STON1-GTF2A1L, BCHE, SLC6A11, KCNIP1, ZNF639, NFKBIZ, RASSF9, PLB1, TMEM212, CCN6, ADGRL3, HDAC9, WDFY2, ITPR3, EMILIN2, TLR4, TRIM44, CDC14A, PAPPA, PDE6D, PRDM16, FRMPD2, FAM222B, IL19, CYREN, ZCWPW2, ALB, TNC, UGT2B7, COG5, CEP126, TNS3, C7, NOX4, ARHGEF28, BRDT, NR5A2, NEK3, SLC25A24, RPH3A, ADGRL4, ADGRF3, IL1RN, PLPP3, FGF7, ZAP70, VCAM1, TNFRSF10B, NOX3, MCF2L, DRC1, PPFIBP1, PXDNL, SERPINB1, TPBG, KLHL3, CCNE2, TANC1, PSD3, CERT1, DNASE1L3, UNC79, CRB1, TEX9, EXOC2, SLC18A2, THOC3, MAMDC2, KDM3A, FRMD4B, SLC17A3, SDR42E1, NDUFAF2, GLI2, RNF17, HDC, CSMD3, CASR, GALNT10, CILK1, BEND7, PEX7, CXADR, SCNN1B, COL6A3, KRT72, CDH3, TAF1A, TMEM38B, SULT1C2, KNL1, AKNAD1, ACSS3, CDH19, IGFBP7, THEM4, TRIB3, E2F5, EGLN3, POLI, CFTR, CIMAP3, HIP1, ALDH3A1, TESMIN, HESX1, ADAMTSL3, LAMB4, EPB41L5, RORB, MED13L, THBS4, EML1, PLOD2, EFL1, IL1R1, MAPKBP1, NLRC3, ZNF480, CCDC33, PTPRM, RTKN2, DDX60L, SYNPO2, PKD2L1, NCR3LG1, RALGAPA2, DNAH8, BBS4, DAW1, PAG1, RPH3AL, TIAM1, TXLNB, PCED1B, MCC, PTGR1, ADRA1A, GNA12, ZNF541, NLRP14, XKR9, SCFD2, NLRP1, PIWIL3, SHCBP1, PDGFD, TMC3, MAIP1, CEP152, ACTL8, TTC27, SLC13A3, CYP3A4, EFHD1, PELI2, RBKS, PKHD1L1, CNTNAP2, SCAPER, MLPH, PAPSS2, FAF1, FLT3, MMAB, CAMKMT, ACP3, NECAB1, LPAR3, UTP23, MSH4, ZNF516, SPMIP7, ZNF367, ARNT, TMA16, SPATA22, MPPED2, CD36, PARVA, BNC1, CR1, BTN3A1, RNF43, SPATA1, ARHGAP18, OSBPL10, ATP9B, ST3GAL5, RIGI, DZIP1L, NXPE3, SH3RF2, ELSPBP1, STAP1, SH3GL2, BANP, ZIC4, ACOX2, GPR176, XIRP2, ALOX12, ST18, ITPKB, BCAS1, IL33, CDYL, TPX2, SFRP4, ZNF407, LAMC2, DNAJA4, CD44, WDR64, GRM1, TGM5, BBS2, ZNF114, PLG, MYO16, JAK2, AQR, SCNN1A, CCDC60, CAPN5, ERBB4, RHBDD1, GALNT12, FHAD1, MPDZ, ESRRB, HSD17B13, STX2, RIN2, TBXAS1, PWWP3A, OSMR, SLC22A2, NR3C2, SLC16A9, FABP6, ANO2, XKR6, SEMA5A, NIPAL2, SLC9A9, CDC42BPA, EDARADD, SLC9A2, TRIP13, RAD51C, MYEOV, N4BP2, GBE1, COL4A1, SEC63, RPS6KA2, SLC13A2, OR52A1, DCT, FOXP1, ERBIN, CIB2, KCNE4, ACE, TAB2, CEP112, PLSCR1, CRACR2A, ERG, EMCN, STOX1, SCARA5, CRIP3, HERC5, LIMS2, BICC1, MME, PDE6C, KCNB2, CLNK, B4GALNT3, ZP3, CCDC91, HTR4, HIGD1C, COL4A2, ZNF366, SLC2A14, CALD1, GRK3, YIPF7, CEACAM4, KCNQ1, SLC1A6, CLCA4, DIP2B, PARP4, LAMA1, TTLL9, AKR1E2, MED12L, FNDC1, LVRN, TMEM132C, CD96, LPAR1, MYO5C, TTC23, CR1L, ITGB4, SPATA16, DLG2, ANKRD42, DNAH3, MYOCD, PCNX4, BCAR3, MTFR1, TRIM58, MATN2, ACSM3, SARS1, FYCO1, PIPOX, HAPLN3, LRP2, ABCC4, ALDH2, FANCM, SCLT1, C8orf34, SLIT1, LGALS3BP, GCSAML, ZNHIT6, MUSK, DNMT3B, EBF3, FBXL20, CD69, TP63, BLMH, ZKSCAN7, ZNF618, CUZD1, SH3BGR, ZFAND4, CUBN, ANKEF1, PTPRQ, PDZRN4, TWIST1, CD274, HLA-DPA1, DEUP1, MMP26, SMYD3, BPGM, ADPGK, ATP13A4, ADAMTS14, TRPC4, SLC22A1, NAV2, SCAMP1, PAOX, AHSP, FILIP1L, GPC5, INSYN2A, QTGAL, ADAM12, RFX4, PPP1R3B, SUMF1, CPN1, TSPAN14, WNT8B, CORO2A, FYB1, SERPINB6, ATP8A2, FBN2, ERICH2, LAMP3, ICOS, MITF, CCDC134, ZNF28, CBLB, HYAL4, C4orf17, ADAM18, GABRP, BST1, CYP4F22, PAQR7, HYDIN, TM4SF4, CCDC38, ZNF385D, RASGEF1B, MKRN2OS, USP31, ABCC9, ETFBKMT, CRYL1, SACK1B, MFAP5, ASB13, LHX6, EYA4, SPAG16, GLRX3, LRRC52, STON2, VAC14
